Paper: PMC11897179
Source: Rummagene, which extracts columns of genes from supplementary tables. Genes are given as human symbols even where the study used another organism, and not in the table's order.

Column: 41467_2025_57582_MOESM3_ESM.xlsx-Fig_S13-Target; 41467_2025_57582_MOESM3_ESM.xlsx-Fig_S13-Target_1
Genes (7): EGFR EPHB4 ERBB2 FGFR1 KDR LCK SRC
